Paper: PMC3766266 (part 95 of 105)
Gene lists read by software from the paper's tables and supplementary files (Rummagene). Names were converted to human gene symbols, whatever the organism studied; row order is not kept.

Column: 1476-4598-12-70-S6.xlsx-c2_all_v3_1_symbols_7ARACNE_FAe-Unnamed_598
Genes (90): AHCTF1, ALOX12, AMELX, ANKRD46, ANKS6, APEX1, API5, ARHGAP31, ATP4A, AZIN1, BLOC1S4, C11orf24, C14orf119, CASKIN1, CDH11, CENPL, CHDH, CLDN14, CYP26C1, D2HGDH, EFNB3, EFS, EIF6, EPHA2, FAM43A, FFAR4, FOSB, FXN, GMCL1, GNA12, GPR31, HCN1, HIKESHI, HOXA5, HOXB3, IBSP, IFT122, KCTD2, KIAA1671, KIF5C, KPNB1, KYNU, LDHA, LHX2, LIPG, LMBR1L, LRP12, MAPRE2, MBD3L2, MOGS, MRPL28, NFS1, NR1D2, NT5C2, PDE3B, PIGB, PLOD3, PPM1M, PRKCA, PSMD1, PTEN, PTGER4, RFC1, RGS2, ROR1, RPA3, SAE1, SCD, SLC1A4, SLC30A10, SORCS3, SPNS3, SRXN1, STARD8, TDG, TENM1, TFF2, THADA, TKFC, TNFSF10, TPCN1, TSPO, TUBA1C, UBE2B, VIL1, WARS1, ZHX3, ZNF23, ZNF7, ZNF770

Column: 1476-4598-12-70-S6.xlsx-c2_all_v3_1_symbols_7ARACNE_FAe-Unnamed_599
Genes (91): ABCA3, ABCB10, AEBP2, AGO4, ANKRD13B, AQR, ARHGEF3, AURKB, BRD8, CAMKK1, CCDC136, CCDC80, CCND2, CD1C, CDH18, CFL1, CHM, CNOT6L, COL4A3, COQ4, CXADR, CXCL2, DCTN3, DNM2, DPYSL3, DUOX1, EPRS1, FRMD4A, GAK, GCOM1, GJB2, GNB1, GOLGA4, HNRNPA2B1, HOXB1, HSPB1, INIP, ISYNA1, KBTBD8, KDM7A, KIN, LAMP5, LARP4, LOXL2, LTK, MACROD2, MAP1B, MATR3, MAVS, METTL4, METTL8, MKLN1, MSI2, MTHFD2L, MVD, NDUFS8, NLN, NRSN2, NUFIP1, PDE4B, PEG3, PNMA1, PPM1J, PRKCB, PRRG1, PSMD10, RDH11, RFC3, RFX5, SCLY, SLC16A1, SLC27A4, SLC33A1, SLC35E3, SLC38A2, SMAD7, SORD, STOM, TAB1, TECPR2, TGFBI, TM7SF2, TMEM126B, TMEM50B, TREX1, TROAP, TUBA4A, UBASH3B, ULK1, UNC5B, ZNF652

Column: 1476-4598-12-70-S6.xlsx-c2_all_v3_1_symbols_7ARACNE_FAe-Unnamed_600
Genes (86): ABL2, ACIN1, ACTR1A, ADRA1A, AGAP1, ANAPC10, ATIC, BLTP1, BUB1, CASQ1, CCNC, CEMP1, CENPI, CENPQ, CEP57, CNOT4, COPS5, CORO1B, CRLS1, CSNK1G1, CXADR, DHX37, DPYSL4, DSG2, ELK3, EPPK1, FKBP7, FYRD1, GTPBP10, HMOX2, HOXC5, HOXD12, IGFBP5, IGLL1, IPO4, KCNB1, KCNE4, KIF18B, KRTDAP, LAPTM4A, LZTFL1, MBNL2, MDH1, MINDY2, MRPS25, NCOA6, NHP2, NLK, NOSTRIN, NPTX1, OTUB1, PABPC1, PAK3, PDE4C, PDGFRB, PITPNA, PLCH1, PLEKHA8, PRAC1, PRCC, PRELP, PRKCD, PSAT1, PSD3, PSMB3, PTDSS1, PTPN1, RANBP3, RPA2, SAP30L, SLC35F6, SNX4, SPATA2, SSTR2, STAM, SYT1, TM6SF1, TMSB10, TMX1, TRA2A, TSKU, TTK, VLDLR, ZMIZ2, ZNF134, ZNF503

Column: 1476-4598-12-70-S6.xlsx-c2_all_v3_1_symbols_7ARACNE_FAe-Unnamed_601
Genes (89): ACVR2B, ANKMY2, ARFIP2, ATAD2, CBX6, CCNB2, CEP76, CHUK, CILK1, CKS2, CYB561, CYBRD1, CYFIP1, DSP, EHD4, EIF5, EMC7, ERLIN1, FHL2, FLRT2, HAND1, HOMER1, HOXB2, INPP5A, INSM2, IVD, JUN, KCNK6, KEAP1, KIAA1217, KIFAP3, LSM14A, LYNX1, LYSMD3, MAPK8, MDH1, MEF2A, MEFV, MGST1, MICAL2, MOB3B, MRTFA, MYBBP1A, MYO5B, N4BP2L1, NELL2, NFATC3, NPC2, OSBPL6, OXA1L, P4HB, PCDH20, PDE4D, PFKP, PHLPP1, PLK4, PLOD1, PNPLA2, PRKCE, PSMA4, PSMG4, PTPN2, RAB11FIP5, RBL2, RNF141, RPTN, SAPCD1, SEC23IP, SELENOK, SETD9, SLC30A1, SMYD2, SPATA6, STAT1, STRADA, SUSD5, TAF15, TBL1XR1, TBL2, TGFBR2, TIMP3, TIPE1, TMED2, TMEM138, TMEM25, TRMT10A, TSC22D1, TSC22D2, ZC3HAV1

Column: 1476-4598-12-70-S6.xlsx-c2_all_v3_1_symbols_7ARACNE_FAe-Unnamed_602
Genes (88): ABTB2, ACAP3, AK1, ANKIB1, ANP32A, ATP1A2, ATXN1, B3GNT2, BAP1, C5orf34, CBLB, CCNB2, CCND1, CCNG2, CDC123, CPQ, DCHS2, DEGS1, DEPDC1B, DNAJA1, EFNA1, EMSY, FSTL3, GATB, GSTM4, GSX1, HDGF, HGD, IGBP1, IPO7, ISOC2, IYD, KRT19, LACTB, LCN2, LY6D, MAGOH, MAPK8, METTL17, MNDA, MUC6, NBN, NFKBIA, NIFK, NOPCHAP1, NT5DC3, OLFM1, PDE7A, PHACTR2, PPP1R16B, PRKCG, PROCR, PTH1R, RAD23A, RASA1, RASL10A, RBKS, RGS14, SFRP1, SLC1A5, SLC27A2, SLC38A2, SLC39A14, SMPDL3A, SNAI2, SPACA9, SPDL1, SPHK2, SPOCK3, SPTLC1, SRL, SRRM1, STK35, TMC7, TMCC1, TMEM101, TMEM147, TNS2, TRIB3, TUBB4A, U2SURP, UBE2E2, UBE2V2, UCP3, XBP1, ZC3H11A, ZC3H8, ZDHHC9

Column: 1476-4598-12-70-S6.xlsx-c2_all_v3_1_symbols_7ARACNE_FAe-Unnamed_603
Genes (84): ABHD17C, ADAMTS15, ADRA2A, ARHGAP25, ARL14, ATP6V0A4, ATP6V1D, BGLAP, BTAF1, BTG3, BTN3A2, CACHD1, CAND2, CKS1B, COL1A1, CREB3L2, CSTF2, DOLK, DYSF, EBNA1BP2, ECHS1, EIF2S2, ENY2, ERBB4, FAM167A, FAM43B, FBXO5, FER, GAL3ST1, GALR2, GRAMD2B, GREM1, HUWE1, IMP3, ING3, IRAG2, ISLR, ITIH4, JPT1, KRI1, LAMB1, LGALS8, LNPEP, LRRC34, MAP3K8, MCM8, MDH2, MED8, MISP, MRPS12, MYBL1, NAA38, PALM2AKAP2, PARG, PDE8A, PDK1, PFDN1, PNKP, PPAT, PPP1R3C, PRKCH, PRNP, PSMB5, PTBP3, PTPN6, PTS, RBBP8, RBL2, REST, REX1BD, RFTN1, SEC61A2, SLC5A2, SNX1, SPC25, SUN2, TAGLN, TCERG1, TRIM16, TRIP11, TUFT1, UBALD1, UBE2D3, UNC5A

Column: 1476-4598-12-70-S6.xlsx-c2_all_v3_1_symbols_7ARACNE_FAe-Unnamed_604
Genes (88): AARD, ADCY6, ADIPOR2, AHDC1, AP1S2, ARHGAP5, C1orf74, C3orf22, CDKN2C, CEP55, CGAS, CHAC2, CKB, COQ10A, CRHR1, CRY2, CSTF1, CUEDC2, CUL4B, DGKQ, DMAC1, DUSP5, GATA4, GSS, GSTK1, HACD2, HOGA1, HSPB8, IQCH, ITGB1, KDM4D, KIF14, KIF18B, KIF23, KLHDC8A, KLHL14, KRT16, LMNB1, LRP8, LRRC75B, MDFIC, MIS18A, MLST8, MRPL40, MTMR11, MXRA7, NCBP1, NDUFAF8, NKX3-1, NOL6, NOTUM, NPPC, NUCB2, PARG, PATL1, PDCD1, PDE1B, PER1, PGS1, PIGK, PLAG1, PMVK, PPIP5K1, PPM1L, PRKCQ, PTPRC, RHOB, RIDA, RNF7, RPLP1, RTL8C, S100A14, S100A2, SASH1, SERPINB6, SOX4, STAT5B, TGFBR3, THOC5, TMEM161B, TOP2B, UCHL5, VEGFA, WDR37, WDR6, YDJC, ZNF500, ZRANB2

Column: 1476-4598-12-70-S6.xlsx-c2_all_v3_1_symbols_7ARACNE_FAe-Unnamed_605
Genes (86): ABCB10, AIFM1, APH1B, ASF1B, BKGD, BRIX1, CACNB3, CCDC93, CDC42, CELF2, CFAP45, CFHR5, CLIP3, CLSTN1, CYB5R4, DAZAP1, DLGAP5, DRAM2, DTD2, EBNA1BP2, ELL, FGF18, FLNC, GNG12, H4C1, HDGF, HPCAL4, HSPD1, IKBIP, KATNBL1, KIT, LARGE1, LRIG2, MARK3, MUTYH, MYBL1, MYH9, MYLIP, NDRG1, NFIX, NKX2-6, NSMF, NUP37, P4HA1, PLAT, PLEKHA7, PLIN2, PLXNB3, PNPLA7, POU2F3, PPA1, PPP1CB, PPP6C, PRPF6, PVR, RAB21, RAB32, RAB44, RGS20, RPA1, RPL23, RPS19, RPS3, SASH1, SEH1L, SFI1, SGIP1, SH3BP2, SLC46A1, SLC7A10, SNAP29, SPDEF, SRSF7, SYNC, TEKT5, TENT4A, TIMP3, TMEM43, TMEM54, TPM4, TTLL5, TTPA, UBE3C, YWHAQ, ZCCHC9, ZNF446

Column: 1476-4598-12-70-S6.xlsx-c2_all_v3_1_symbols_7ARACNE_FAe-Unnamed_606
Genes (87): ACACB, ACTA1, APOE, APOL1, AQP9, ARMCX2, ATP6V1C1, BACH1, BAG1, BPTF, BRD2, C1orf35, CAV1, CDKN2AIP, CETN2, CHODL, CRISPLD2, CRYBA4, CTSS, CZIB, DAXX, DEK, ELF5, ELOC, EPHB1, EPSTI1, EZH1, FXR2, GABRB1, GOLGA6A, GON4L, GPRC5A, GPS1, GRIK1, GTF2F1, H4C16, HBEGF, HCFC1R1, HOXB3, HSPBP1, IRS2, KCNA3, KCNK5, KDELR2, KITLG, KLF6, KRTAP3-2, LIAS, LRRC40, LTB4R2, MAPK4, MMP28, MRPS18B, MYBL2, MYO5A, NAT9, NECTIN2, NQO2, NUDT13, PAX9, PDPK1, PHLDA2, PLK1, PLSCR1, PRDX6, RBMS1, RIOK3, RPP40, RS1, SEC23B, SEL1L3, SEPTIN7, SESN1, SH3BGRL2, SNTB2, SOCS1, SPCS3, ST6GALNAC3, STAP2, STEAP1, TMEM50A, TPD52, TSPAN5, TXNIP, ULBP2, ZDHHC6, ZNF410

Column: 1476-4598-12-70-S6.xlsx-c2_all_v3_1_symbols_7ARACNE_FAe-Unnamed_607
Genes (86): ABCB10, ACACA, AP4B1, ASTN2, ATF7, ATP8B1, CBX3, CCL28, CCNE1, CDCA3, CDON, CFAP52, CIB1, CKAP5, CLNS1A, COL4A5, CREBL2, CYFIP2, DCTPP1, DDIAS, DDX6, DLG3, DNAJC12, DOK1, EFHD1, EID2B, EMP2, FARSB, FBXL6, FOXQ1, FUT4, GID8, GMNN, GNA11, GPR180, GPR65, GRB10, GSTM4, HEG1, HYKK, IL17RB, INO80C, KCNN4, KDM5B, KIT, LGALS1, LMX1B, LRATD1, LTO1, LUZP1, MAPRE2, NAA38, NECTIN3, NLRC4, OAS2, OBSL1, OXA1L, PA2G4, PCDH17, PDYN, PI4K2B, PRM3, PSMC4, PTPN2, PTRH2, RAB38, RAB4B, RDH11, RHOG, RLF, RPL37, RRM2, RYBP, SF3A2, SLC22A7, SPRED3, ST7, STON1, TAGLN3, TOP3A, TRIM38, UNCX, WDR76, XPA, ZMAT1, ZNF438

Column: 1476-4598-12-70-S6.xlsx-c2_all_v3_1_symbols_7ARACNE_FAe-Unnamed_608
Genes (84): AATF, ADCY6, ADD3, ATG4A, CCDC186, CD47, CDC123, CDH13, CENPU, CFAP20, CKB, CSNK1G3, CUL1, CYP1B1, DAP, DDB2, DDX27, DENND2D, DGAT2, DPY19L2, DRAP1, DUSP11, ECSIT, EDAR, EHD1, ENTREP3, ERBB3, FAABTP, FAR2, GHRL, GNAI3, GPNMB, GPR139, GPR6, GTF3C4, H2AC11, IMPDH1, INTS12, ITGA6, KRT79, L1CAM, LRATD2, LY6E, MPZL2, MRO, MRPL4, MYO10, MYO1C, NGF, NMT1, NPAS1, NPTX1, NREP, NSFL1C, NUDC, NUDCD2, OR2S2, PCDH7, PDK4, PHLDA1, PLXDC2, PPP2R1B, PRLR, PTEN, RAC1, RASGRP3, RPL6, RYBP, SEC61G, SLC25A36, SLCO2B1, SMARCAD1, SPARC, SRSF1, SYNCRIP, TIMCC, TIMM8A, TLE3, TMEM129, TOMM40, TSPAN12, UQCRB, VBP1, ZDHHC4

Column: 1476-4598-12-70-S6.xlsx-c2_all_v3_1_symbols_7ARACNE_FAe-Unnamed_609
Genes (87): ACOT8, ADAM17, ADAR, AP5S1, APPL2, ATP5PF, BNIP3L, BOLA1, C4orf46, CCDC186, CCNE2, CLEC7A, CREB3, CRYGD, CTSB, CUEDC1, CXCL1, CYB561A3, DDAH1, DNAJA3, EPHA5, EYA4, FAH, FOXO1, FRMD5, GLS, GNAI1, GNG13, GP2, H2AC6, HIF1A, HNRNPF, HSPA14, HTR2C, IFRD1, IFT122, IRF2BP1, KRT23, LYPD1, MATR3, MIEF1, MIPEP, MSR1, NFIB, NIF3L1, NMUR2, NSG2, NT5E, NUDCD2, PBXIP1, PIAS1, POSTN, PTGDR, PTGS1, RAB3IP, RABGEF1, RAC3, RAF1, RASD2, RNF185, RNF4, RPL27, RPS25, RPS29, RPS6KA4, SAMD3, SLC25A24, SORD, SPA17, SPRR3, STAG2, SYP, TBCEL, TCF12, TMEM190, TMEM94, TMSB15B, TPBG, TRAF5, TROAP, TSKS, TUBA1A, UBE2D3, UBE2O, UROD, WASF2, ZSCAN2

Column: 1476-4598-12-70-S6.xlsx-c2_all_v3_1_symbols_7ARACNE_FAe-Unnamed_610
Genes (87): ACSM2B, AKAP5, ARHGAP15, BAIAP2, C1QA, C6orf141, CA1, CAST, CCDC47, CCND1, COQ5, CR1, DAXX, DHX38, DMAC1, DMRT2, EHD2, EIF4G2, FAM216A, FBXW2, FJX1, GLI4, GPD1L, GSX1, HINT1, HOXB6, HPN, HROB, HSD17B11, HSPD1, IMMT, IVNS1ABP, KATNA1, KCNN4, KCTD20, KLF6, M6PR, MARCKS, MCTP2, MECP2, MOSPD3, MRE11, MS4A10, MT1F, MTCL2, NPIPB3, NTRK1, NTRK2, OSTF1, PALMD, PBX2, PENK, PGBD3, PHC2, PLOD2, PLP2, PPIC, PPIL2, PSME3, PSRC1, PTPN4, PYY, RAB32, RANBP2, RFK, RPL31, S100B, SCGB2A2, SECTM1, SGPP1, SLC14A2, SMARCA2, SMC4, SMPD3, SNX31, SOCS3, SYK, TFB1M, TMED10, TRA2A, UBAP2, VBP1, VWA1, WDR75, WNK1, ZMAT2, ZNF280C

Column: 1476-4598-12-70-S6.xlsx-c2_all_v3_1_symbols_7ARACNE_FAe-Unnamed_611
Genes (88): ACKR3, ACSM1, AGBL5, ANKRD18B, ANTXR2, ARID4B, BAG3, BRD8, BRPF3, BTBD10, C6orf89, CANT1, CEP43, CERS6, CHAF1A, CHMP1B, CHST15, COL4A5, CORIN, CORO2A, CTCF, DDX10, DLX2, DOCK5, EARS2, EVI2B, FCGR2A, FGF9, FKBP1B, GAL, GALNT12, GINM1, GINS1, GTPBP3, HLA-DPA1, HOXB13, IGF1R, KYNU, LY6K, MAGI2, MAPRE3, MATR3, MGLL, MGST3, MICB, MSI2, MTFR2, MTG1, NMU, NR1D1, NUDT11, OR6A2, PF4, PLAAT3, PLET1, POLR1F, PPA1, PPM1M, PRLR, RAP1A, RPAIN, RRM1, SELENBP1, SLC10A6, SLC17A3, SLC29A2, SLC35A2, SMC3, SNN, SPAG5, STAT2, STAT5A, SYNE2, TEX2, TFF1, TFPT, TGFB2, TGFBR1, TMX1, TOP2A, TPPP, UNCX, UTP20, VPS4B, XRRA1, YTHDF3, ZEB2, ZNF148

Column: 1476-4598-12-70-S6.xlsx-c2_all_v3_1_symbols_7ARACNE_FAe-Unnamed_612
Genes (88): ABCG4, ACAP2, ARC, BASP1, CASP8AP2, CCDC167, CCNG2, CCNT2, CDCA3, CNEP1R1, COCH, COL9A3, CTNNB1, CUL2, CYSLTR2, DICER1, DNAJA2, DPH7, DUSP5, DYNLRB2, EIF4E, EPN2, ERN2, FGG, FLAD1, FLVCR1, GALNT1, GNE, GSK3B, H2AC7, HLA-C, ICE1, ID1, IFI30, INHBB, ITGB1BP1, JAK2, KCNJ8, KCNV1, KIAA1755, KIF3A, KIRREL1, LLGL2, LOC389831, LPL, MCF2L, MDFIC, MRPL34, MTFP1, NCAPD2, NDUFA11, NFX1, NHERF1, NIPAL3, OGFRL1, PDK3, PDPN, PFDN1, PIK3CA, PLS3, POLR1B, PPID, PRKCD, PRPF8, PSEN1, RAB6A, RAD52, RAP1B, RBM8A, RLN1, SCPEP1, SLC25A29, SLC25A4, SLC26A6, SORD, SPAG1, SYNPO, TBX2, TCTN1, TEC, TIMM50, TMEFF1, TXNRD1, UBE2T, UBL5, UBXN8, UROD, ZC2HC1A

Column: 1476-4598-12-70-S6.xlsx-c2_all_v3_1_symbols_7ARACNE_FAe-Unnamed_613
Genes (88): ABCB6, ABCB8, ADGRG1, ADSS1, ALAD, ANKRD28, ARL6IP1, ARPP19, AVP, B4GALT2, BOC, BTN3A2, BZW1, CACNA1E, CCL3L3, CD40, CENPQ, CLN3, COL20A1, CXCL14, CYB5A, CYP1B1, DCAF8, DPP4, DSG1, ECE1, ECRG4, EEF1D, EFNB3, EMC7, EPHB4, ETV4, EVC2, FAM162A, FAM20C, FRG1, FZR1, G2E3, GPAA1, GUK1, HAUS5, HNRNPF, IFI16, ILK, KBTBD2, KNOP1, LDOC1, LEKR1, LMNB1, MAL2, MTHFD2, MYB, MYL6, MYO1G, NBEAL1, NDE1, NFIL3, NOP16, NSMCE3, NUSAP1, ONECUT1, OSBPL3, PEX11A, PIK3CG, PNPLA6, POLG2, POU4F2, PRKD3, RAP1GAP, ROCK2, SACS, SCNN1A, SERPINB1, SLC19A1, SLC30A10, SLC44A4, SLC6A2, SPRR1A, ST14, SULT1A1, TIPE2, TOM1, TRAPPC3, TRPC7, UBE2N, UFSP2, USF1, ZMYM4

Column: 1476-4598-12-70-S6.xlsx-c2_all_v3_1_symbols_7ARACNE_FAe-Unnamed_614
Genes (86): ABTB2, ADAP1, AGBL3, ANKRD63, ARL6IP6, ARMC6, ATXN10, AURKAIP1, CACNA1E, CKAP2, COPS5, CTAG2, CUL4A, DESI2, DOCK8, EAF2, FAS, FGFR1OP2, FHIP2A, GBP2, GDF15, GREB1, GRN, HES1, HIPK1, INPP5K, INTS11, IRF9, ISCU, KCNAB1, KRABD3, LGALS3, LGALS3BP, LGALS4, LGALS9, LSM3, MCCC2, MSH2, MYCN, NCSTN, ODAM, PARP1, PARPBP, PAX7, PCSK1N, PDE8A, PIK3R1, PLIN2, PMS1, PRMT3, PSPH, PTAFR, RACGAP1, RAD1, RAP1B, RASSF1, REG1B, SAC3D1, SAMHD1, SEC24B, SERBP1, SIGIRR, SLBP, SLC11A1, SLC12A6, SLC12A8, SMIM7, SRP72, TLCD3B, TLK1, TMEM131L, TRAIP, TSPYL5, TSR2, TTC7B, TYMS, USB1, USP20, VEGFA, WNK4, ZDHHC15, ZIC2, ZNF395, ZNF639, ZNF669, ZNF780A

Column: 1476-4598-12-70-S6.xlsx-c2_all_v3_1_symbols_7ARACNE_FAe-Unnamed_615
Genes (85): AK2, ALG1, AP4M1, ATOSA, BAG5, BCL2, C14orf132, C18orf54, C5orf22, CACNA1E, CEACAM1, CGB7, CHODL, CPE, CREBRF, CX3CL1, CXCL8, DACH1, DHX15, DIDO1, DIXDC1, DKK2, DNAJB4, DPYD, EIF4B, ENTPD8, FGGY, FRMD6, GAPDH, GDF5, GNA13, GPC2, GPX8, HLCS, HPCAL4, ICAM4, JAG1, KLF9, KRT19, LITAF, MAD1L1, MOSPD1, MPO, MYBL1, NFATC1, NUBPL, OBI1, ORC5, PHF20, PIK3CD, PIK3R2, PIM1, PODXL, PPP1R14D, PRMT1, PTGDR, RAB43, RABEP1, RAD51, RBPMS, RNF38, RPL7, SASH3, SEC61A1, SELENBP1, SLC43A3, SLIT2, SMAD7, SNRPA, SYK, TAF2, TAP1, TDRD9, TMEM109, TNFRSF11B, TPP2, TRAK1, TTC39A, TULP4, TXNIP, UBE2V2, USP37, VAT1, WDR46, WTAP

Column: 1476-4598-12-70-S6.xlsx-c2_all_v3_1_symbols_7ARACNE_FAe-Unnamed_616
Genes (88): ALKBH4, ATAD1, ATAD2B, BANP, BLZF1, C1orf87, C5orf22, CAP2, CBLN1, CCN2, CHCHD3, CNOT1, COPS8, CRABP1, CREB1, CREG1, CUZD1, DNMT3B, EEIG1, EGR3, ENO3, EPB42, EPS8, EXOC5, EZH2, FEZ1, FGFR2, FJX1, FOSL1, GDF15, GNB1, GPIHBP1, H2AC14, HLA-DOA, HOXD4, KATNIP, KDELR1, KIF14, LENG1, LEPROT, MINDY2, MTHFD2, MYO9A, NDUFS6, NOTCH4, OGG1, OSR2, PAX8, PCDHA12, PDE6D, PLA2G4A, PLCG1, PLEK, PLXND1, POLR1G, PPP1CB, PPP1R8, PRAP1, PRMT1, PTBP3, PTGER1, QDPR, RAB5A, RAI14, REL, RIMS3, RSPO2, SCMH1, SDF2L1, SGO2, SLC22A3, SLC30A9, SLX9, SMARCD1, SNRK, SRP68, ST3GAL6, STK24, SYAP1, TBL1XR1, TMEM35A, TPST2, UBE2U, UBE2V1, UCK2, YIPF6, ZACN, ZBED3

Column: 1476-4598-12-70-S6.xlsx-c2_all_v3_1_symbols_7ARACNE_FAe-Unnamed_617
Genes (85): ANKRD27, APOBEC3B, APTX, ARID3B, ATAD5, ATRAID, BARHL1, BBLN, BEX2, BSDC1, CA8, CAMK2N1, CASP10, CCL20, CD99, CES1, CGGBP1, CHUK, CTCF, CTSF, DDIT4, DDX49, EIF3H, ELOVL2, EPB41, ESYT2, FCGR2A, FCHO2, FGFR3, FUT8, GABBR1, GALNT1, GORAB, GTPBP1, H2AZ2, HBEGF, HCN4, HYOU1, IGF2BP2, KIF20A, KRT38, LRIG1, LYSMD3, MAOB, MDFIC, MRPS27, MRPS30, NABP1, NDE1, NECAP1, NFKBIL1, NUP133, PCOLCE2, PDLIM5, PDPN, PDX1, PEX19, PIGX, PILRB, PLCB2, PLOD2, POU4F1, PPARGC1B, PPFIA4, PPP1R27, PROSER1, PSAT1, PTGER2, RDH12, RELA, SEMA3C, SMARCA2, SP110, SSNA1, SSX2IP, STK4, TARS2, TBL1XR1, TCF3, TMEM177, TNFRSF1B, TOMM22, TRIM24, USP34, ZSCAN29

Column: 1476-4598-12-70-S6.xlsx-c2_all_v3_1_symbols_7ARACNE_FAe-Unnamed_618
Genes (86): ADRA2A, AKAP12, ARHGAP5, ASTE1, ATP13A2, ATP8A1, BCAP31, BCL2L1, C8B, CADPS, CES5A, CFHR3, CHCHD6, CHMP5, COX7A2, CPQ, CYP26B1, DBN1, DCAF11, DDIAS, EEF1B2, EIF1AX, FBXW4, FGFBP1, FOXN3, GCH1, GLB1L2, GRB14, GTF2H2, HBEGF, HCN3, HPGD, IKBKB, IL17D, IL17RE, IPO7, KIF11, KRT36, MAP3K8, MARK2, MCRS1, MIA2, MIMS1, MMD2, MRPL13, MYBL1, MYEF2, NCBP1, NEK6, NFIC, NKX6-1, NPC1, NUBP1, NUS1, NXPH4, OSGIN1, PFKFB3, PIK3CG, PKP4, PLCB3, PLCB4, PRDX1, PRKAG1, PROSER1, PTGER3, RPS6KA3, SCMH1, SEPHS2, SLC22A3, SLC27A2, SNRPB2, SYT6, TAF4, THBD, TIMM21, TLK1, TMEM126A, TMX3, TOR1AIP2, TSPYL1, TXLNG, VAMP1, VIRMA, ZFP36L1, ZNF587, ZNF680

Column: 1476-4598-12-70-S6.xlsx-c2_all_v3_1_symbols_7ARACNE_FAe-Unnamed_619
Genes (84): ACTG2, ADAMTS4, AGFG1, APBA3, BAMBI, BCL6, BMP3, CCDC91, CCNG1, CCT8, CD247, CHN2, CNGB1, CYBRD1, DSC3, DUSP4, DUSP9, EEF1AKMT1, ELOVL5, EML1, EPC1, FAM241A, FBXO8, FBXW5, FGF9, FOXK2, FZD9, GHDC, GRAP2, H1-1, HES6, HMCES, ISOC1, ITGBL1, KIRREL1, KLHL42, KRT12, KRT34, MCCC1, MCM10, MFSD6, MRPS34, MYL4, MYO5A, NEURL3, NXPH4, PFDN6, PIK3AP1, PIMREG, PLAAT4, PLCB4, PLK4, POLD4, PSMC3IP, PTGER4, PTPN12, PYY, RAB6A, RALY, RANBP1, RASSF4, RGS7, RNASEL, ROR1, RPL7A, RPP40, RRAS2, SAMD9L, SCAMP1, SECISBP2L, SLC7A8, SNRPA1, SPINK13, STC1, STS, SV2B, SYNJ1, TBX2, THSD7A, TMEM106C, TSEN54, WAC, WDR6, WNT5B

Column: 1476-4598-12-70-S6.xlsx-c2_all_v3_1_symbols_7ARACNE_FAe-Unnamed_620
Genes (85): ABCE1, ABT1, ACHE, ACSL5, AP2M1, ARF3, ARHGAP30, ARHGEF10, ASL, BCL2, BMX, BTG2, C11orf96, C5AR2, CCND1, CDC23, CDH8, CDV3, CLCF1, CLEC4G, DDN, DTX2, DYNLL1, EIF3L, EVPL, FAF1, FGL2, FXN, FZD7, GANC, GCAT, GDAP2, GJA1, GNPDA1, GRINA, GTSE1, HNRNPH1, HOXB9, HS3ST2, IL6R, IMP3, INSIG2, KCTD20, KIF1B, LYSMD2, MACROH2A1, MRPL48, MYH6, NELL2, NEMP2, NMU, NUDT11, OTUB2, PAK6, PDLIM3, PHF21B, PIK3C3, PLA2G6, POU3F4, PPP1R2, PRKRIP1, PRRC2A, PSTPIP2, PTGFR, PTPRA, RCN2, RGL2, RND3, RNF4, S1PR5, SASS6, SLC20A1, SLC44A4, SMYD2, SRGN, STK39, STMN1, STXBP4, TBK1, TMEM267, TRIM23, UBE3A, USP1, VPS13B, VSX1

Column: 1476-4598-12-70-S6.xlsx-c2_all_v3_1_symbols_7ARACNE_FAe-Unnamed_621
Genes (86): AARS1, ABI3, ACSL3, ARL5A, ATP8B1, AZI2, BCL2L10, BTN2A1, C11orf71, CCDC50, CD44, CD47, CEACAM6, CENPW, CHEK1, COBLL1, COMMD3, CPNE2, CRAT, CYP2U1, DDX10, DEGS1, DEPDC1B, DGCR2, DHCR24, DONSON, EAF1, ENY2, FGF5, G3BP1, GCNT3, GNG11, GPR158, GSTM5, HECTD4, HOXA10, IDS, IL12B, KDELR2, KEAP1, KITLG, KIZ, KLF10, LRPAP1, MAT2B, MND1, NAMPT, NASP, NFAT5, NHLRC3, NUMBL, PDE4DIP, PLAU, PLEK, PLXNB1, PNCK, PSD4, PSMD12, PTGIR, RABAC1, RABGGTB, RELL1, RNF144A, RNF6, ROR1, RPS6KC1, S100A10, SCN1A, SGSM2, SIX2, SLC25A6, SLC36A1, SNRNP70, SOCS3, SOX5, SPNS2, STK32B, TAP1, TMPO, TNPO1, TPPP3, TRIM9, TSC22D1, TULP3, ZIC2, ZNF703

Column: 1476-4598-12-70-S6.xlsx-c2_all_v3_1_symbols_7ARACNE_FAe-Unnamed_622
Genes (87): ADPRM, ADSL, ANAPC13, ANKFY1, ANKRD35, AP5S1, ARL2BP, ATOSA, BHLHE41, C1QTNF5, CALD1, CCDC88C, CDK18, CEP128, CIAPIN1, COL5A2, CPLANE1, CUL4A, DCAF13, DCLK1, DEFB1, DEFB135, DENND11, DNAAF1, DNAJB2, EIF2S2, ETAA1, FOXF2, FPR2, GAREM1, GFOD2, GIMAP4, GLIPR2, GNG11, GOT2, GPN3, HEATR6, HK2, HLA-DPB1, HLA-F, HNRNPC, HNRNPM, ITCH, JDP2, KATNA1, KCNJ15, KITLG, LAMA4, LEPR, LIN37, LOX, LRRC14, MARCKS, MZT1, NEFM, NXT1, P4HA1, PALS1, PDCD2, PIAS3, PMCH, PMVK, PNPT1, POLE3, POLR2E, POLR2K, PPIL4, PPP3CA, PRKRA, PSAP, PSIP1, PSTPIP2, PTH, RAD23B, RIF1, RNASET2, SCP2, STAR, STMN3, TAF6, TAPBPL, TIMM10, VIPR2, XPO1, YWHAG, ZCCHC17, ZXDC

Column: 1476-4598-12-70-S6.xlsx-c2_all_v3_1_symbols_7ARACNE_FAe-Unnamed_623
Genes (84): ACTL6A, ACTR10, ADGRG6, AGPAT1, ANGPTL4, APLP2, ATM, BAG2, C6orf120, CASP1, CCPG1, CENPT, CHST4, CKB, CNNM2, CNOT4, CNOT8, DEFB136, DIAPH3, DIPK1A, DYRK1A, EI24, FASLG, FCRL1, FUBP1, GCNT3, GPRC5B, GRAMD4, GSPT1, H2AC16, HARS2, HMBS, HMGCR, HNRNPD, HSPE1, INIP, IREB2, KANSL1, KCTD4, KIF13B, LAT, MBD3, MELTF, MGAT2, MMP20, MPHOSPH10, MYO6, MZT1, NFYA, NOTCH2, PBDC1, PCK2, PDLIM2, PEX13, PINK1, PITX2, PNOC, POLRMT, POU4F3, PRIM2, PRTG, PSMB9, PTHLH, RAB8B, REEP1, ROBO4, RRP1, RTL6, SCPEP1, SEMA5B, SKP1, SNIP1, SYT3, TCEAL8, TIMM8A, TMEM134, TTYH3, TUBB4A, TWF1, UCHL1, UNC5D, USP42, UTP18, ZNF18

Column: 1476-4598-12-70-S6.xlsx-c2_all_v3_1_symbols_7ARACNE_FAe-Unnamed_624
Genes (85): AP1S1, AP1S2, ASCC3, ATP10A, BMPER, CALHM5, CANX, CBX5, CCDC34, CD163, CD40, CGREF1, CHD5, CKS2, COL27A1, COPG2, COPS3, CORO1B, CRYGA, DEFB134, DLG1, E2F2, EIF4E2, ENTPD4, EXT1, FAM216A, FKBP2, GATB, GML, GPRC5C, H3-3B, HBS1L, HDHD5, HOXC13, HTT, ICAM5, IFI27, ISCA2, KLF9, KLHL6, LAMTOR5, LILRB4, LIPA, LRRC8A, LSM10, MAP3K2, MRM3, MTO1, MYBL2, NECAP1, NRAS, P2RY13, PAX3, PDGFA, PLEKHJ1, PMEPA1, PNN, POLDIP3, POLR2H, PPARG, PPP3CC, PSG9, PTH1R, PTPN12, RALGPS1, RASGEF1B, RNASEL, SAR1B, SCNN1B, SLC12A4, SLC43A1, SNAPC5, SPG21, SRI, SRSF5, TGM5, TMEM232, TMEM45B, TNFSF10, TRIM41, VLDLR, VOPP1, VTI1A, WDR17, ZBED5

Column: 1476-4598-12-70-S6.xlsx-c2_all_v3_1_symbols_7ARACNE_FAe-Unnamed_625
Genes (87): AACS, ADAR, ALX4, ARHGEF2, ATP6V1H, BCL2A1, BCL7B, BTBD3, CA2, CA3, CABLES1, CALML4, CCNY, CEP95, CFLAR, COX18, CRYGS, CYP2D6, CZIB, DIXDC1, DPEP2, ETFB, FAT2, FKBP8, GCSH, GFM1, GLIPR1, GNG2, GPR83, HMBS, HMGN4, IDO1, IL2, INPP5B, JARID2, KAT6A, KIF16B, KLF7, MCM7, MGLL, MMP23B, MRPL11, MTUS1, MX1, NEIL3, NR5A2, NUMA1, PGK1, POLD4, PPP2R2A, PRRT3, PRSS2, PSMB1, PSMD10, PTH2R, RAB8B, RAI1, RPS6KA1, RRS1, SCAMP3, SCRT1, SLC2A1, SLC35F5, SLC4A1AP, SLC4A3, SLC5A6, SLC7A1, SLURP1, SNAPC5, SOCS6, SOWAHA, TAFA2, TDG, TERF1, THSD7A, TP53, TSPAN1, TTC39B, UQCC5, USP54, VPS37B, WASF2, WDR62, WIPF2, WNT7A, YEATS2, ZXDB

Column: 1476-4598-12-70-S6.xlsx-c2_all_v3_1_symbols_7ARACNE_FAe-Unnamed_626
Genes (84): ABCC5, AGBL5, AKNA, ANKRD18B, ANKRD65, ATF2, BATF2, C16orf54, CBX4, CCDC85C, CEMIP, CENPN, CLCN6, CLK4, COX4I1, CPLANE1, CRKL, CTR9, DDX28, DOCK1, F7, FBXO30, FDFT1, FICD, FOXD4L3, GFPT1, GNG13, HERC6, HIPK2, IGF2BP3, ITGA6, ITGB8, ITIH5, KIF18B, KIF1B, LRIF1, LRIG3, MAP4K5, MCM3, MKKS, MPHOSPH9, MRPL58, MSH6, NADK, NARF, NRDC, NUP133, OR13H1, PAK2, PGRMC1, PHLDB2, PLXNB1, PRDX2, PREB, PREX1, PRKG2, PRPSAP1, RHOB, RMND5B, RNF14, RNF168, RPRD2, RPS6KA2, SAMM50, SENP1, SLC1A3, SLC23A2, SLC75A1, SMARCA5, SMARCC2, SPACA1, SPOCK3, ST3GAL6, ST8SIA1, STRBP, SUSD1, SUSD4, TAF5, THRAP3, UACA, VTA1, WDHD1, WNT4, YME1L1

Column: 1476-4598-12-70-S6.xlsx-c2_all_v3_1_symbols_7ARACNE_FAe-Unnamed_627
Genes (88): ABCD3, ACTB, ACTL7A, ADK, AHCYL1, ANKRD39, ARL4A, BLOC1S6, C3orf52, CCP110, CD3G, CEMIP, CHD1L, CSNK1E, CXCL16, CYP2R1, DARS2, EFEMP2, ELOVL5, FOXL2, FRY, FYTTD1, GM2A, GNB1, GPAA1, GRAMD2A, HEATR5B, HOXB5, HOXC5, IFI44, IFT22, IMPDH2, ITM2A, KCTD2, KLHL29, KMO, LSM3, MORN1, MSL1, MTHFD1L, MTMR4, NGF, NOB1, NQO1, NTRK1, NUDT14, PA2G4, PARP1, PHF19, PIGC, PIK3CA, PLOD2, PLP2, POLR3F, POMC, PPP1CA, PPP4R3B, PRAME, PSMA5, RAB40B, RABIF, RACK1, RASSF2, RB1CC1, RPS6KA3, RPS6KA6, RPUSD1, SACS, SCD, SLC75A1, SPSB1, STK4, TBR1, THBS4, TLR3, TMEM120A, TMOD2, TMT1B, TOMM34, TOP1MT, TRAF4, UNC13B, UTP18, WASHC3, XIAP, YIF1B, ZNF480, ZNF562

Column: 1476-4598-12-70-S6.xlsx-c2_all_v3_1_symbols_7ARACNE_FAe-Unnamed_628
Genes (86): AARS1, ADAMTS5, ADM, ADRB1, ARHGEF6, BET1, CACYBP, CBFB, CBS, CC2D1A, CDC42BPB, CEBPZ, CHLSN, CNOT8, COLGALT2, COQ2, CSPG4, CX3CR1, DDX3X, DDX47, DKK1, ENOPH1, FAM90A1, FGR, FZD2, GALNT10, GSE1, H2BC14, HCN4, HDGFL2, HMOX2, HNMT, HSD17B3, HYDIN, ISG20L2, KHDRBS1, KRT85, LSMEM2, MDN1, MIF, MITF, MYCBP2, MYLIP, MYO1E, NCAPH, NEBL, NLK, NMD3, NOC3L, NRM, PAX2, PEBP1, PHF13, PIGV, PLCXD1, PLPP6, PPBP, PPP1R3C, PPP2R2B, PROX2, PTGER2, RAC1, RNF7, RPL36AL, RPS6KB2, SAXO2, SEMA3C, SGO2, SIVA1, SKIDA1, SLC37A4, SMC4, SMC5, SNRNP40, SPIRE1, TCP11L1, THSD1, TMEM158, TMEM59, TOMM5, TRIM8, TUBG1, UAP1L1, UBE2C, ZEB2, ZNF223

Column: 1476-4598-12-70-S6.xlsx-c2_all_v3_1_symbols_7ARACNE_FAe-Unnamed_629
Genes (87): ACOX1, ACTR2, ADAMTSL1, AKAP12, ANXA7, ARL1, ATP1A1, BZW1, CAPN9, CCNE1, CD48, CD58, CDC7, CLGN, CNKSR2, CNOT11, CNTFR, COL4A2, CPA1, DENND5A, DOCK4, ECH1, EIF4ENIF1, ELOVL1, ESD, EXOSC3, FHOD3, FIRRM, FLI1, FNIP2, GPN1, GTSE1, H1-5, HCAR2, HDAC5, HEBP1, HORMAD1, ID1, IQGAP3, KIF3C, LAPTM5, LIX1, LYPLA1, MAFB, MORF4L2, MTF2, MYO5B, NDP, NFIL3, NLRP6, NRG4, NRROS, OOEP, PHOSPHO2, PNMA2, PPAT, PPIF, PPP1CA, PRNP, PSEN2, RAC2, RBBP6, RHOD, RMND5A, ROBO1, RPS27A, S100B, SERBP1, SERPINA10, SLC26A2, SLC35A3, SMAD6, SMARCA5, SMIM20, SNRPE, SPANXB1, SPTBN1, TANC1, TAT, TBX3, TNFSF9, TSPAN14, UTP23, VASP, WRAP73, YKT6, ZAP70

Column: 1476-4598-12-70-S6.xlsx-c2_all_v3_1_symbols_7ARACNE_FAe-Unnamed_630
Genes (88): ADRB1, ALDH8A1, ATP2B2, AVP, BIRC6, BTBD3, CA7, CCDC80, CDK19, CITED2, CLDN23, CNN2, CTRB2, EEIG1, ELANE, ELF5, FAS, FASN, FBXL18, FBXO11, FBXO28, FGB, FUBP3, G3BP2, GJA1, GLIPR2, GNAS, GPX6, GRHL2, GTPBP3, HDGFL2, HMG20B, HMGB2, HNRNPDL, IARS2, IFITM3, INO80D, KIAA1143, KLHL20, KRT10, KRTAP2-4, LIMA1, MFGE8, MKLN1, MSH5, MYO9B, MYOM2, NAGK, NAP1L1, NDUFB8, NELL2, NOL11, NOL4L, NRP1, OSBPL10, P3H2, PACSIN1, PAPPA, PAWR, PDCD10, PER3, PILRB, PKNOX2, PLK5, PTGS1, RASGRF1, REPS2, RGS16, RNF207, RRAGC, S100A12, SCAF11, SEH1L, SETD7, SLC6A11, SMARCC1, SPEF1, SQLE, SRSF6, TBC1D2B, TINAGL1, TNFSF9, TPR, UCK2, UQCRC2, VEGFA, WDTC1, ZNF565

Column: 1476-4598-12-70-S6.xlsx-c2_all_v3_1_symbols_7ARACNE_FAe-Unnamed_631
Genes (85): AIMP2, APOA5, BAX, BLTP3B, C12orf60, C1R, CALCR, CAMK2D, CANX, CASK, CD47, CDK16, CHST6, CIDEA, CNIH2, CNRIP1, COX5B, CSPG4, CST3, DCPS, DDB1, DDIAS, DLX3, DNAJC9, DNMBP, EGLN1, FJX1, FMO5, GDF15, HDDC2, HIVEP1, HNRNPH2, IDH3G, IFITM10, INHBB, INSYN2A, KCNS3, LY6E, MET, METTL25B, MXI1, NFIC, NKIRAS1, NMD3, NOL6, NPFFR2, NPNT, NR1I2, NRIP1, NSUN6, NUP62, PARP2, PATZ1, PPP2CA, PRKCSH, PRMT3, PUS7, RAB38, RAB4B, RALGDS, RAP1GDS1, RAP2B, RASGRF2, RCN2, RCOR1, RHOBTB2, S100A1, S100B, SDHD, SEC23B, SEMA4D, SLC43A3, SNAP23, SRD5A1, SSB, SUMO2, TAP1, TEKT2, THAP5, TNFSF14, TRPM7, TTF2, UMOD, ZMYM1, ZNF664

Column: 1476-4598-12-70-S6.xlsx-c2_all_v3_1_symbols_7ARACNE_FAe-Unnamed_632
Genes (83): ABCD4, AFAP1L2, AGO1, ALDH2, ARRDC3, BCL2A1, BUB1B, CA4, CA5A, CASP4, CASP8, CD164, CD46, CEMIP, CENPK, CHRM2, DDIT4, DGKG, DHDDS, DNTTIP2, DPEP1, DPP3, ENTREP3, ERCC6, FLAD1, FLT3, FTSJ3, GET3, GINS2, GPC3, GSTM1, GXYLT1, H4C13, HMGB3, HPRT1, HRH4, HSD3B1, IL10RA, ISCU, IWS1, JAK3, KIRREL1, LGALS8, LPIN2, ME2, MED21, MED24, MELK, METTL8, MFNG, MRTFA, MT1X, NICOL1, NRCAM, PCBP2, PDE9A, PIR, PITPNA, POU3F2, PPIL2, PPP2CB, PPP2R1B, PRNP, PRSS23, PSD4, PSMD14, PSME2, RAB5IF, RAD51, RFX5, RPS26, RTL5, SAA1, SARNP, SCN8A, SLC35B4, SOX12, TCF7L2, TEX10, TMBIM1, UBE2G1, VMP1, ZHX1

Column: 1476-4598-12-70-S6.xlsx-c2_all_v3_1_symbols_7ARACNE_FAe-Unnamed_633
Genes (83): ADD3, C8orf58, CACNA1G, CAP1, CASP10, CCND1, CD59, CEP70, CFB, CLIP4, CMPK1, COLGALT2, CTSE, DCAF13, DCP1A, EFHD1, ELMO1, ELOC, ENY2, FBXO7, FCER1G, GNB4, GSTM3, HERC1, HSPD1, HSPG2, ISLR, KBTBD11, KDM6A, KIAA0232, KXD1, LAPTM4B, LHX4, LSM4, MIS12, MTCL1, MXD3, MYL12A, NCOA3, NDUFV2, NOC4L, NQO2, NTN4, NUP210, NUP214, ODR4, PCSK5, PDE1B, PICALM, PPP2R1A, PRKD3, PSME3IP1, PSMG2, PSTPIP1, PTPRU, RDX, RIOX2, RPS6KB1, SAP18, SEC11C, SLC22A3, SLC25A24, SLC25A33, SLC6A18, SNU13, SPOP, SPTLC2, SSC4D, STARD5, STX7, SUSD3, TAF1D, TMEM126B, TMEM35B, TRIM67, TRMT13, TTC7B, UBE2W, USP1, VHL, XRN1, ZAR1, ZNF106

Column: 1476-4598-12-70-S6.xlsx-c2_all_v3_1_symbols_7ARACNE_FAe-Unnamed_634
Genes (86): ACAT2, ADGRG1, AGK, ANPEP, ANTXR2, ANXA2R, ARL4A, C1QL1, CCDC170, CCNG2, CDK17, CENPF, CEP15, CIRBP, CORO7, CXCL3, CYB5B, CYTH2, DAP3, DCAF7, DDIT4, DEDD2, DPYSL2, E2F7, EIF1, FAM168B, GADD45B, HDAC2, HMGN2, HSPA1B, HSPA6, IL6R, IRAG2, KCNK10, KDM3A, KPNB1, KRT10, KRT77, LLGL2, MAPK12, MRPL37, MTARC2, MYB, NDUFAF7, NOC2L, NRBP2, NTNG2, NUMB, NUP153, PCBP2, PHB1, PIK3C2A, PIK3R3, PITPNM1, PLK1, PMPCB, PPP2R1B, PRKCA, RAB2A, RAB3GAP1, RAMAC, RB1CC1, RITA1, RMDN1, RPL14, RXFP1, SLC6A7, SNAI3, SNAPC1, SORBS1, SORT1, SPOCK1, SRCAP, STK40, SUCLG2, TMEM87A, TRIM28, UBAP2, UBE3A, UBE3B, VASN, VPS41, WDR54, WFDC2, ZNF205, ZNF367

Column: 1476-4598-12-70-S6.xlsx-c2_all_v3_1_symbols_7ARACNE_FAe-Unnamed_635
Genes (84): AGMAT, ANXA3, AOX1, ARHGAP4, AVPR1A, BSPRY, C21orf91, CABLES2, CACNB1, CCNL1, CFDP1, CHAC1, COG7, COL5A2, COMP, CREM, DBP, DCT, DNAJC16, EIF3D, FHDC1, FOXN3, GEMIN6, GNG5, H1-6, HDAC2, HOXB2, HOXD9, IVNS1ABP, JCAD, KDM4B, KIFC1, KRAS, KSR1, LFNG, LIMD1, MAB21L2, MAPK6, MGAT5, MLXIPL, MTRF1, MTX3, MUC1, NCEH1, NFE2L2, NPS, OR6K2, OSBPL10, PEX2, PFN2, PLAT, PLCL2, PMAIP1, PPP6C, PPRC1, PRDM13, PRIM1, PSG4, PTEN, RAB4A, RABGAP1, RADX, RNF123, RNF166, RPL14, SEPTIN6, SERPINB6, SH3GL3, SKAP2, SLC35B4, SLC35G2, SRSF3, STARD4, STRAP, SYS1, TMED4, TMEM135, TNFSF4, TP53, TTLL4, UBA2, WASHC4, YAP1, ZDHHC14

Column: 1476-4598-12-70-S6.xlsx-c2_all_v3_1_symbols_7ARACNE_FAe-Unnamed_636
Genes (83): ADAM17, ADGRF1, AKAP9, AKIRIN2, AKR1B15, ALAD, ANKRD1, ANP32E, ARB2A, ATF3, CCNT1, CD274, CFAP96, CIP2A, CNNM4, COPS5, CREBBP, CYTH2, DPP3, DSN1, EGR3, EIF3G, ESRP2, FASTKD1, FHIP2A, FJX1, FOXQ1, FZD4, GEMIN2, GNG7, HABP4, HES7, HMGCR, ID3, JKAMP, KATNB1, LRRC1, LRRFIP1, MLPH, MLX, MOV10, MRGPRF, MRPL23, MRPS10, MSRA, MT2A, NFIL3, OPN1LW, OSR1, PCSK1, PPP2R5D, PREX1, PRKX, PRNP, PSAP, RAD21, RASA2, RBM18, RHCE, RIMKLA, RIOK1, RIOK3, RPL31, RSBN1, S1PR2, S1PR4, SH3YL1, SLC35D3, SNX1, STX8, TBC1D2, TLCD3A, TMEM102, TMPRSS5, UBE2O, ULBP2, WARS1, YWHAB, ZCCHC2, ZMAT2, ZNF277, ZNF398, ZNF879

Column: 1476-4598-12-70-S6.xlsx-c2_all_v3_1_symbols_7ARACNE_FAe-Unnamed_637
Genes (84): ALG13, ANKRD28, AP2A2, AP3M2, ARID5B, ARRB2, AVPR1B, BHLHA9, CCDC152, CCNA1, CLN6, CLSTN2, COMMD10, DAB2, DDOST, DHX33, DMRT1, DPYSL5, EDEM1, FAM111A, FAM13C, FITM2, FOXQ1, HOOK1, HOXB2, HSF4, IQCK, KIAA0513, KIF2C, KLF9, KRABD4, LIMD2, LMAN1, LSM10, LYSMD1, METAP2, MKLN1, MLC1, MNAT1, MYO9A, NASP, NAV1, NBAS, NDFIP2, NOC3L, NR6A1, P4HA2, PAFAH1B1, PAICS, PDE2A, PITX2, PNPO, PRKCQ, PTBP2, PYY, RAI2, RAP2C, RB1, RGR, RNF126, RSAD2, SEC13, SEC24D, SEC61B, SEMA6D, SGSM2, SLC35A2, SLC43A1, SLC9A4, SLC9A6, SLX9, SPHKAP, STAG1, TADA1, TIPRL, TLCD3A, TMEM87A, TPM3, UGT2A1, VAX1, ZBED4, ZBTB47, ZDHHC13, ZNF512B
